Gene lists read by software from the paper's tables and supplementary files (Rummagene). Names were converted to human gene symbols, whatever the organism studied; row order is not kept.

Genes (503): KLF14 WRAP73 TBX18 PCDHGA9 ZNF280B FJX1 TRH MYH14 PRDM14 SLC6A1 BARHL2 CDH7 DERL3 HIVEP3 LHX1 SCGN HOATZ ISLR2 RXFP3 WNT3A ADCY9 FADS2 MLXIPL GGT7 PAQR9 CBFA2T3 TBX2 RANBP17 PDE4C CD7 CALB1 ARL6 WNK2 CNPY1 SOD2 SYN2 HTRA4 COMP SOWAHA ANKRD29 DPYS HOXD3 AMPD2 ZFP82 CHGB UTF1 DCDC2 RNF167 PLAAT4 TMEM140 SHISAL2A HERC5 PPM1E HENMT1 PTPRN2 CTNNA2 SEMA4F AEBP2 GALNTL6 TLX2 VGF HOXA10 CPLX2 HOXA5 FUT9 CCNA1 KCNA6 CLDN10 TBR1 MT1A LY75-CD302 SCAND3 LUZP1 TESMIN INSM1 ELOVL2 ACTN2 GRIN2D SIPA1 NPAS4 NOVA2 PHYHIPL POU6F2 MAP1B TBX5 TCF15 HEPACAM CDK17 RAB37 ITPKB OBSL1 DDX60L ADRA1D ITPRIP PEX5L CADPS LMX1A FAM184A PCDHGB2 HTR1A TWIST1 GREM1 KCNC2 SLC25A2 RGCC ZNF177 ZNF418 KMO LBX2 MYO3A ATP4A KHDRBS2 WNT7B BDNF ASXL2 FOXA2 PCDHGA5 OASL PCDHB13 ZNF536 IQSEC3 TMEM179 CACNG7 EMX1 TRIM22 ALDH1A3 BAIAP3 CD58 ZNF229 FUOM ADCY5 COPS4 SIX6 MAST1 MIER1 MKLN1 NEURL1B ZNF709 ZNF382 CLCC1 ALX1 DPP6 ERRFI1 PYDC1 EBF4 ALK FBXO17 DRD5 STAT5A TBXT ZNF549 WNT16 PCDHGA3 DZIP1 RASL12 HHEX RYR2 EPHX3 RASL10A PCDHGA6 BSX MEIOB COL26A1 MIXL1 GFI1 HOXB4 LYPD5 HPSE PRSS27 NKX3-2 DPP10 HOXD8 SYNDIG1 ZNF582 SRSF7 ARHGEF4 CFAP58 HCN1 XKR6 ZNF274 ZNF518A PCDHGA7 KIF5B NHLRC1 ZIC1 ZNF268 PCDHGA11 JAKMIP1 ZIK1 INSC AMER3 SYT14 KCNC4 PRLHR CORO6 STARD9 DST EBF1 TCF7L1 FOXD3 LRRTM1 ZSCAN1 VAX1 TAL1 STXBP5L UNC13A NXPH1 PROM1 CSMD3 KCNC3 PCDHGA8 ENPEP ZNF154 DNAJB6 SNAP91 CBLN2 SST NEUROG1 BORCS8-MEF2B GRIK1 GCK OTUD7A ESRRG CLIC6 TCF21 GPR158 ZNF667 PCDH17 UNC79 TAF7 SLC25A11 USP35 ZFP42 FAM47E-STBD1 TAFA2 GRM5 FCHO1 ADGRB3 SOX17 NPPB GDNF GHSR HOXD4 B3GNT9 MYO16 FAM120B SLCO4C1 RAB4A RXFP1 M1AP STXBP6 TRHDE PCDHGB4 SOX11 ZNF529 CACNG2 DLL1 NOTCH1 SMIM43 HOXD1 CBX4 HOXC4 ELAVL2 KAT8 PCDHGB5 DOK6 NMBR GPR6 ABR RNF32 HS3ST3A1 PCDHGA2 SERPINB9 FRMD5 IFIH1 KCNK12 OLIG1 PRRX1 BMP8A PLPPR3 SDCCAG8 ZNF140 MEDAG TRIM45 LHX3 LYPLAL1 ADRB3 ST8SIA3 NKAPL RAB6C SPAG6 DUOXA2 SRRM3 MARCKS ZNF233 EBF3 SLC12A5 ALDH1A2 CRMP1 CLDN14 ISL1 AIP ZNF518B RHCG IRS2 TMTC1 PCDHGA1 ALPK3 KCNA3 CRTC1 ZNF75A ADGRL4 F7 KCNS2 SLC8A2 USP44 ASCL4 IRF8 CPT1C UPB1 PCDHGB3 PDE1C LHFPL4 FAM184B TRPC4 CILP2 DSP DLL3 ADCY1 ACTA1 SPTBN4 SIX3 GALNT13 CNIH3 EPHA7 CYP1B1 ZNF577 TMEM121B LRRK1 ZIC4 TLX3 ASL KCNIP2 ADCY2 PLEKHF1 PIK3R5 SNF8 SLC52A3 CNTNAP5 NKX1-2 NRBP2 OTULIN GREB1L PAX7 SPDYA PCDHGC3 DUOX2 PHAX SLC7A14 CD302 IL4I1 EVX2 SP5 BCAN GDF6 APOL1 VIM CTXN2 SLC10A4 GMIP FOXG1 POU3F3 ADAMTS20 YEATS2 SALL3 BHLHA9 SULT4A1 HOXA7 NOD2 UBE2L6 ME3 DNAH1 CACNA1G LHX8 TIGD7 PPP1R14A PTPRU CHRD ANXA2R ABHD4 PCDH10 FAM43A RAB6A C14orf39 CLEC14A RNF126 TNXB VWA3B ZDBF2 GALNT17 FREM3 PHOX2B CACNG8 MEIOC NEFM GASK1B GRIA2 WT1 ZNF611 PFN4 SLC6A5 PCDHGB1 THY1 CALN1 ZNF728 TRIM58 RPP30 SIM1 PKD2L2 ZSCAN18 TVP23A DHX40 ANKS1B TNNC2 SPN NKAIN3 CHGA PCDHGA12 LEPR PENK GRIFIN LYNX1 H2BC12 GJC1 ILDR2 ZKSCAN7 NKAIN4 ZNF701 RTBDN SLITRK3 AHR SCT ZDHHC22 CLYBL MDGA2 ZYG11A H4C9 MEF2B TRIM72 DRC11 TMEM181 NBEA SERTM1 ALX3 GSX1 NRIP3 ITPKA ACSS2 FAM47E TUSC3 PCDHGB6 GRIN2C PAX3 ATP9B TRIM71 ONECUT2 APMAP SLC13A5 UCHL1 CCDC88A ZNF135 RPL31 SLC7A10 PAX5 SHANK1 TRIM59 KRTAP24-1 RPA2 DMRTA2 RAX SYT6 CELF6 HMGA1 PRRT1 ZNF880 PRKCB SLC26A5 PCDHGA10 TMT1A RAB36 PCDHGB7 VSX2 SCUBE1 APOLD1 LIMCH1 CCNJ PPP1R16B PGLYRP2 KLHL1 SMPD3 EDARADD PCDHGA4 MTMR7
Column: DataSheet4.csv--Gene

Paper: PMC12521809
